Source: Rummagene, which extracts columns of genes from supplementary tables. Genes are given as human symbols even where the study used another organism, and not in the table's order.

Genes (41): AIM2, BAK1, BAX, CASP1, CASP3, CASP4, CASP5, CASP6, CASP8, CASP9, CHMP2A, CHMP2B, CHMP3, CHMP4A, CHMP4B, CHMP4C, CHMP6, CYCS, ELANE, GPX4, GSDMB, GSDMD, GZMB, HMGB1, IL18, IL1A, IL1B, IL6, IRF1, NLRC4, NLRP1, NLRP2, NLRP3, NLRP6, NLRP7, NOD1, NOD2, PYCARD, TIRAP, TNF, TP53
Column: Table_2.xlsx-PPI-node1
Caption: pairs of PPIs were obtained to construct the interaction network ( Figure 2B and **Additional file 2 Table S2**)  Protein–protein interactions  Click here for additional data file

Genes (44): BAX, CASP1, CASP3, CASP4, CASP5, CASP6, CASP8, CASP9, CHMP2B, CHMP3, CHMP4A, CHMP4B, CHMP4C, CHMP6, CHMP7, CYCS, ELANE, GPX4, GSDMA, GSDMC, GSDMD, GZMB, HMGB1, IL18, IL1A, IL1B, IL6, IRF1, IRF2, NLRC4, NLRP1, NLRP2, NLRP3, NLRP6, NLRP7, NOD1, NOD2, PRKACA, PYCARD, SCAF11, TIRAP, TNF, TP53, TP63
Column: Table_2.xlsx-PPI-node2
Caption: pairs of PPIs were obtained to construct the interaction network ( Figure 2B and **Additional file 2 Table S2**)  Protein–protein interactions  Click here for additional data file

Genes (15): CASP4, CHMP2A, CHMP3, CHMP6, GPX4, GSDMC, GSDMD, GZMB, IL18, IRF1, IRF2, NLRP6, PYCARD, TIRAP, TP63
Column: Table_4.xlsx-unicox-infor-sig-ID
Caption: GZMB, NLRP6, CHMP3, IL-18, TIRAP, GPX4, GSDMD, PYCARD, CASP4, GSDMC, CHMP2A were screened ( **Additional file 4 Table S4**)  15 significant prognostic PRGs  Click here for additional data file

Genes (42): AIM2, BAK1, BAX, CASP1, CASP3, CASP4, CASP5, CASP6, CASP8, CASP9, CHMP2A, CHMP2B, CHMP3, CHMP4A, CHMP4B, CHMP6, CYCS, GPX4, GSDMA, GSDMC, GSDMD, GZMB, HMGB1, IL18, IL1A, IL1B, IL6, IRF1, IRF2, NLRC4, NLRP1, NLRP2, NLRP3, NLRP6, NLRP7, NOD1, NOD2, PYCARD, SCAF11, TIRAP, TNF, TP63
Column: Table_3.xlsx-co-expression-Gene1; Table_3.xlsx-co-expression-Gene2
Caption: co-expression connection pairs were obtained to construct the co-expression network ( Figure 2C and **Additional file 3 Table S3**)  Co-expression network  Click here for additional data file

Genes (518): ACAP1, ACER1, ACHE, ACKR1, ACMSD, ACTL8, ACY3, ADAMDEC1, ADM5, ADRA2C, AIM2, ALDH3A1, AMPD1, ANKRD2, ANKRD30A, ANKRD30B, ANKRD55, AOC1, APOA1, APOBEC3A, APOBEC3H, ARHGAP40, ARL6IP4, ARRDC5, ART3, ASB2, ASGR1, ASGR2, ASIP, ASMT, AVPR2, AZU1, B3GAT1, BARX1, BCL11A, BCL2L14, BFSP2, BGLAP, BIRC7, BLK, BPI, BTLA, C11orf21, C11orf42, C11orf91, C14orf180, C19orf81, C19orf84, C1QL4, C1QTNF4, C2CD4C, C8G, CALML3, CALML5, CALML6, CAPN6, CASP5, CATSPERQ, CCDC88B, CCER2, CCL13, CCL17, CCL18, CCL19, CCL21, CCL23, CCL24, CCL25, CCL5, CCL7, CCR7, CD19, CD1A, CD1B, CD1C, CD2, CD244, CD247, CD27, CD300LG, CD38, CD3D, CD3E, CD3G, CD40LG, CD5, CD6, CD7, CD70, CD79A, CD79B, CD8A, CD8B, CD96, CDHR1, CDK3, CEACAM4, CEACAM5, CEACAM6, CEACAM7, CEBPE, CEND1, CERS1, CFP, CHIT1, CIBAR2, CIDEA, CIDEC, CLDN20, CLEC10A, CLEC12A, CLEC17A, CLEC4E, CLEC4F, CLEC9A, CLNK, COL11A2, COL26A1, COX6A2, CPA5, CR1, CR2, CRIP3, CRYBB2, CSNK2A3, CTAGE8, CTLA4, CTSG, CTSW, CXCL1, CXCL13, CXCL2, CXCL3, CXCL5, CXCR3, CXorf65, CYP2A6, CYP2D7, DBH, DEFB1, DHH, DNASE1L3, DNLZ, DOK2, DUSP26, DUSP9, ECEL1, EDN3, ELANE, EOMES, ERBB4, ERICH5, ESPNL, EXOC3L4, FABP6, FABP7, FAM131C, FAM180B, FAM181B, FAM209B, FASLG, FAT3, FATE1, FCER2, FCN1, FCRL2, FCRL3, FCRL5, FCRL6, FCRLA, FDCSP, FGF10, FGFBP1, FGFBP2, FIGNL2, FLT3LG, FOXD3, FPR2, FSD1, FTCD, FUT7, FXYD7, FZD9, GABRB2, GAL3ST1, GALNT4, GBP5, GFI1, GFRA3, GJB3, GLT1D1, GNG8, GNLY, GNRH2, GPBAR1, GPR150, GPR171, GPR55, GRAP2, GRIA2, GRM8, GSTA1, GTSF1, GZMA, GZMB, GZMH, GZMK, GZMM, H2AC14, H2AC16, H2AC4, HAS1, HCST, HEPACAM2, HGFAC, HK3, HLA-DOB, HP, HRCT1, HSD17B3, HTR1B, HTR1F, HUS1B, ICAM3, ICOS, IDO1, IFNG, IGDCC3, IGFBPL1, IGFL3, IGLL5, IL12B, IL12RB1, IL12RB2, IL18RAP, IL1R2, IL22RA1, IL22RA2, IL27, IL4I1, IL6, INSL3, IRF4, ITGA2B, ITGAD, ITK, IYD, JSRP1, KCNE5, KCNG2, KCNH1, KCNH3, KCNJ10, KCNJ3, KCNK7, KCNN1, KIF19, KIF25, KISS1, KLHDC7B, KLHL11, KLK10, KLK8, KLRC1, KLRC2, KLRK1, KRT1, KRT83, KRTDAP, LAG3, LAIR2, LAT, LCK, LCN6, LDLRAD1, LEFTY2, LENEP, LGALS2, LGALS4, LHB, LHX2, LILRA4, LIMD2, LIME1, LINGO3, LIPI, LKAAEAR1, LRRC31, LRRC4B, LTA, LTB, LTK, LY6D, LY9, MADCAM1, MAGEB17, MAL, MAP4K1, MARCO, MATK, MATN4, MEF2B, MEGF10, MEI1, MEOX1, MIA, MIOX, MIXL1, MLC1, MPO, MRGPRE, MRGPRX3, MS4A1, MT1H, MXD3, MYBPH, MYEOV, MYO3B, MYO7B, NBPF4, NCBP2L, NCF1, NCR3, NCR3LG1, NIBAN3, NICOL1, NKG7, NMU, NOMO3, NOTUM, NPIPA3, NPPA, NPPC, NPW, NRG2, NTF4, NTMT2, NTN5, NUGGC, NYAP1, OCM, OLFM4, OR1L8, OR2C1, OR52N4, OVOL3, OXGR1, OXT, P2RX1, P2RX5, P2RY4, PALM2AKAP2, PATL2, PAX5, PBX4, PCSK1N, PDCD1, PDE11A, PDE6G, PDIA2, PENK, PEX5L, PGAM4, PI16, PI3, PIF1, PLA2G1B, PLA2G2D, PLAC8, PNMA3, PNOC, POMC, POU2AF1, PRAME, PRF1, PRKCQ, PRPH, PRR33, PRSS3, PRSS50, PSORS1C2, PSTPIP1, PTCRA, PTGDS, PTGER1, PTPN7, PVALB, PYDC1, PYHIN1, PYY, RAPH1, RAPSN, RASAL3, RASGRP2, REC8, RETN, RHCG, RHOXF1, RNF112, RNF225, ROBO2, RPRM, RSPO4, RUFY4, S100A12, S100B, S1PR4, SAA2, SAA4, SAMD3, SAP25, SAPCD1, SCARA5, SCGB3A2, SCML4, SCX, SERPINB2, SERPINB7, SH2D1A, SH2D2A, SHISA6, SIGLEC12, SIRPG, SIT1, SLA2, SLAMF1, SLAMF6, SLC30A8, SLC7A10, SLC7A3, SLITRK6, SLURP1, SMTNL1, SMTNL2, SOAT2, SOCS1, SPACDR, SPATA13, SPATC1, SPIB, SPINK2, SPINK4, SPNS3, SPOCK2, STAC2, STAP1, STAR, STH, SYCE1L, SYT8, SYTL5, TBC1D10C, TBX21, TCEAL5, TCF15, TCL1A, TESPA1, TF, TFDP3, THEMIS, TIFAB, TIGIT, TIMD4, TMEM132C, TMEM150B, TMEM191B, TMIE, TMIGD2, TMPRSS11E, TNFRSF13B, TNFRSF13C, TNFRSF17, TNFRSF4, TNFRSF8, TNIP3, TNMD, TNNI2, TNNI3, TNNT2, TNNT3, TOX3, TPGS1, TRABD2A, TRAT1, TREML2, TRIM58, TSKS, TSPAN32, TTLL10, TUBB4A, UBASH3A, UBD, UGT2B11, UGT2B15, UGT3A2, UTS2, VGF, VGLL1, VPREB3, WIF1, WNT10A, WNT10B, WNT6, XCL1, XCL2, XCR1, XIRP1, ZAP70, ZBED2, ZBED6, ZBP1, ZBTB32, ZC3H12D, ZFP57, ZNF683, ZNF727, ZNF728, ZNF831
Column: Table_5.xlsx-Sheet1-Symbol
Caption: between the two risk groups were screened out by the limma of R ( **Additional file 6 Table S5**)  DEGs of the two risk groups  Click here for additional data file

Paper: PMC9357945
